Source: Rummagene, which extracts columns of genes from supplementary tables. Genes are given as human symbols even where the study used another organism, and not in the table's order.

Genes (12): P2RX2 P2RX3 P2RX4 P2RX5 P2RX6 P2RX7 P2RY12 P2RY13 P2RY14 P2RY2 P2RY4 P2RY6
Column: 11302_2018_Article_9633.nxml--Unnamed_0
Caption: nucleotides and nucleosides as signaling molecules to activate two types of membrane-bound receptors. The P**1**  Distribution of P1 and P2 receptors in the nervous systemP1 receptorsA2AA2BA3P2X receptorsP2X2P2X3P2X4P2X5P2X6P2X7P2Y receptorsP2Y2P2Y4P2Y6P2Y11P2Y12P2Y13P2Y14

Paper: PMC6439052
